Gene lists read by software from the paper's tables and supplementary files (Rummagene). Names were converted to human gene symbols, whatever the organism studied; row order is not kept.

Genes (17): FOS TP53 MMP9 COL1A1 SPI1 CASP9 RUNX2 BAX TNFRSF11B IL6 GAPDH SPP1 BAD BCL2 ITGAV DMP1 TNFSF11
Column: materials-14-05010.nxml--Gene
Caption: protocol. The sequences of the specific primers obtained from Merck KGaA, are listed in **Table 1**  Sequences of primers used in the actual studiesP21P53CASP9BADBAXBCL2RUNX2RANKLOPGALPCOL1A1OPNBGLAP2DMP1MMP9PU.1ITGAVC-FOSINTa1INTa3INTa6INTb1IL6TGFβ1TNFαmiR-7a-5pmiR-17-5pmiR-145-5pmiR-21-5pmiR-124-3pmiR-203amiR-223aGAPDH

Paper: PMC8434396
